Source: Rummagene, which extracts columns of genes from supplementary tables. Genes are given as human symbols even where the study used another organism, and not in the table's order.

Genes (14): ABCA3, ACADM, CYP2C19, CYP2D6, CYP3A4, INS, MMAA, MMACHC, MMADHC, MMUT, MTR, PCCA, PCCB, UQCRFS1
Column: 40001_2024_1982_MOESM6_ESM.pdf-0-Gene_Symbol

Genes (14): ADIPOQ, ALB, APOE, CYP1A2, CYP2C8, CYP2C9, IL6, LDLR, LEP, LIPC, LPL, MMAB, MTRR, OTC
Column: 40001_2024_1982_MOESM6_ESM.pdf-1-PPARG

Genes (14): CBS, CSF2RA, CYP1A1, CYP2A6, CYP2B6, CYP2E1, GCDH, HMGCL, IGF1, PAH, PPARA, TNF, TPMT, UGT1A1
Column: 40001_2024_1982_MOESM6_ESM.pdf-2-APOB

Genes (14): ACADS, ACADVL, ADSL, BGLAP, BTD, CPT2, CRP, ETFDH, GGT1, GHRL, HADHA, NR3C1, PC, SFTPB
Column: 40001_2024_1982_MOESM6_ESM.pdf-3-CYP3A5

Genes (14): ABCD4, ACE, AKT1, APOA1, ASS1, BCKDHB, CES1, CPT1A, HLCS, HNF4A, MCEE, POMC, TP53, UGT1A6
Column: 40001_2024_1982_MOESM6_ESM.pdf-4-INSR

Genes (14): CETP, CPS1, CYP1B1, FH, GLDC, GPT, HIBCH, IL1B, LMBRD1, NAGS, PRODH, SLC22A5, SLC2A1, VDR
Column: 40001_2024_1982_MOESM6_ESM.pdf-5-IVD

Genes (14): ABCA1, ABCB1, CA5A, CYP27B1, ENPP1, GAMT, HSD11B1, HSD11B2, IRS1, LEPR, MAT1A, RETN, UGT1A8, XDH
Column: 40001_2024_1982_MOESM6_ESM.pdf-6-CYP7A1

Genes (13): ADRB2, ALDH2, APOC3, BCKDHA, CYP17A1, DPYD, FASN, FGF23, G6PC1, GALT, HFE, NR3C2, SLCO1B1
Column: 40001_2024_1982_MOESM6_ESM.pdf-7-UGT1A9

Genes (14): AHCY, ALDH5A1, CASR, CYP19A1, FBP1, GCG, HIF1A, HPD, HSD17B10, NOS3, PCSK9, SHBG, SLC2A4, VKORC1
Column: 40001_2024_1982_MOESM6_ESM.pdf-8-IL10

Genes (14): COMT, CP, ESR1, ETFA, FAH, GSTP1, HMGCR, LDHA, PON1, PPARD, PSAP, PTGS2, PTH, UCP2
Column: 40001_2024_1982_MOESM6_ESM.pdf-9-FTCD

Genes (14): APOA5, ASL, CD36, COX5A, CYP21A2, DDC, G6PD, GSS, HADH, NPC1, NR1H2, REN, SLC16A1, SMPD1
Column: 40001_2024_1982_MOESM6_ESM.pdf-10-SREBF1

Genes (14): ACACA, CYP24A1, EPHX1, LIPE, MLYCD, NAT2, PDHA1, PLA2G4A, PRKAA1, PRKAA2, SLC17A5, SOD1, UGT1A10, UGT1A3
Column: 40001_2024_1982_MOESM6_ESM.pdf-11-CXCL8

Genes (14): ABCC2, ALDH6A1, ARSA, CCL2, DLD, F2, HBB, KL, MCCC2, NR1I2, PYGM, QDPR, SERPINE1, UGT1A7
Column: 40001_2024_1982_MOESM6_ESM.pdf-12-ADA

Genes (14): ALDOB, ALOX5, ALPL, APOA2, BCKDK, CS, DPP4, GATM, IFNG, MCCC1, NR1H4, PNP, PTEN, SUOX
Column: 40001_2024_1982_MOESM6_ESM.pdf-13-DYRK1B

Genes (13): ABCC8, ARG1, CAT, FABP4, HADHB, MPO, MVK, NQO1, OGDH, PIK3CA, SLC4A1, STAR, SULT1A1
Column: 40001_2024_1982_MOESM6_ESM.pdf-14-BCHE

Genes (13): ACAT1, ACSS2, AR, CPOX, CTH, CYP3A7, FGF21, GCSH, GNAS, PNPLA3, RYR1, SDHB, TF
Column: 40001_2024_1982_MOESM6_ESM.pdf-15-FABP2

Genes (13): ABCG2, CFTR, DGAT1, EHHADH, GRIA2, HMOX1, MB, POR, PTGS1, RBP4, SDHA, TAT, UPB1
Column: 40001_2024_1982_MOESM6_ESM.pdf-16-CNR1

Genes (13): CYP27A1, GSR, KYNU, MC4R, NDUFS4, PCK2, PRL, SCD, SLC25A20, SRD5A2, TYMP, UGT1A4, VCAM1
Column: 40001_2024_1982_MOESM6_ESM.pdf-17-UGT2B7

Genes (14): APP, ATP7A, BLOC1S1, CYP11B1, EPHX2, FFAR2, GH1, GOT2, HK2, KCNJ1, KCNJ11, MTOR, NR1I3, PTPN1
Column: 40001_2024_1982_MOESM6_ESM.pdf-18-HMGCS2

Genes (14): AKR1A1, AKT2, ALDH9A1, BDNF, CYP4F2, HNF1A, LIPA, PPIG, SCNN1G, SERPINA1, TCN2, TTR, UCP1, UROC1
Column: 40001_2024_1982_MOESM6_ESM.pdf-19-IGFBP3

Genes (14): ABCB11, ABCC1, ASAH1, DPYS, HGD, MT-ND6, NPY, PDP1, PRKAB1, SERPINA3, SLC25A15, SLC5A6, TNFSF11, TPI1
Column: 40001_2024_1982_MOESM6_ESM.pdf-20-PCK1

Genes (14): ACAT2, ANGPTL4, BCL2, BMP6, EPO, EPRS1, MAOA, MAPK1, MT-CYB, PGR, PKM, SCARB1, SLC6A8, SREBF2
Column: 40001_2024_1982_MOESM6_ESM.pdf-21-PHKA2

Genes (14): ACSS1, AHR, ALDH3A2, AOX1, B3GAT1, CYP26A1, GAPDH, IL4, MMP1, ODC1, RRM2B, SELE, SI, TFRC
Column: 40001_2024_1982_MOESM6_ESM.pdf-22-PRPS1

Genes (13): ABAT, ABCC4, B2M, BSND, CALCA, GLP1R, IRS2, NFE2L2, PLA2G7, PPOX, SARDH, TH, TSHR
Column: 40001_2024_1982_MOESM6_ESM.pdf-23-TGFB1

Genes (13): ACSS3, ALOX12, AMACR, CAV1, CBLIF, KRAS, PLA2G2A, PLA2G6, PLTP, PNLIP, SLC9A3, TPO, WNK1
Column: 40001_2024_1982_MOESM6_ESM.pdf-24-SCNN1B

Genes (13): AKR1C3, ALDH7A1, ALDOA, FAS, HAL, IGF1R, MYC, NR1H3, PIK3C2A, SERPINA6, SUCLG1, TALDO1, VEGFA
Column: 40001_2024_1982_MOESM6_ESM.pdf-25-MAOB

Genes (14): AGK, AGPAT2, CYB5A, EDN1, FBN1, GALC, GLS, IGF2, IL5, MMP9, NAT1, SOD2, SRD5A1, TLR4
Column: 40001_2024_1982_MOESM6_ESM.pdf-26-NPPA

Genes (14): ACOX1, AKR1B1, AKR1C2, ALAD, CA2, FGFR1, FOXO3, GLA, GLUL, IGF2R, LPA, MME, SOAT1, UGT2B15
Column: 40001_2024_1982_MOESM6_ESM.pdf-27-SPP1

Genes (12): AHSG, ALDH1A1, BRCA1, CLCNKA, COG2, DSP, EPM2A, FFAR3, GPX1, JUN, SLC52A2, UROD
Column: 40001_2024_1982_MOESM6_ESM.pdf-28-CLOCK

Genes (14): APC, CASP8, DBH, ELANE, FGFR4, GHR, GRIA4, GUSB, LBR, NOS2, PKLR, TDO2, TKT, TSPO
Column: 40001_2024_1982_MOESM6_ESM.pdf-29-ACO1

Genes (14): APOA4, ATM, COX4I1, DNMT1, FTH1, FTL, ICAM1, MEN1, OXA1L, PIK3R1, SLC9A1, SNCA, SUCLA2, TPH1
Column: 40001_2024_1982_MOESM6_ESM.pdf-30-ACSM3

Genes (14): ABHD5, ACP5, AFP, AKR1C1, AKR1C4, ALDH1B1, AMN, CCND1, CRAT, CTNNB1, F12, NR0B2, SLC5A8, UGT1A5
Column: 40001_2024_1982_MOESM6_ESM.pdf-31-GCH1

Genes (13): ACLY, CDKN3, CYCS, DBT, HCRT, JAK2, NOS1, PHYH, PYY, SQSTM1, STAT3, SULT1A3, VLDLR
Column: 40001_2024_1982_MOESM6_ESM.pdf-32-KYAT1

Genes (14): ACACB, CCK, CD320, CRYAA, FOXO1, GSTZ1, HLA-B, IGF2BP2, LTC4S, OPLAH, PTPN11, SLC10A1, TBXAS1, TTPA
Column: 40001_2024_1982_MOESM6_ESM.pdf-33-CSF2

Genes (12): CBR1, CD4, CYP4V2, IL13, IL2, KCNJ5, PGK1, PLA2G1B, RORA, SLC2A3, SLC6A3, SULT2A1
Column: 40001_2024_1982_MOESM6_ESM.pdf-34-ACY1

Genes (14): ACSL4, ACTB, ALAS2, CACNA1S, CCL5, EIF2AK3, FBP2, FGFR3, FXN, HMBS, KCNJ10, PTS, SULT1A2, SULT1E1
Column: 40001_2024_1982_MOESM6_ESM.pdf-35-FAAH

Genes (12): ADORA2A, APOC1, CCR6, CSN1S1, FOS, HPGD, IDO1, IL1A, MAPK14, PARP1, PIK3CG, TARDBP
Column: 40001_2024_1982_MOESM6_ESM.pdf-36-GOT1

Genes (14): AGT, AMT, BMP2, BPGM, BRAF, GPI, GSK3B, IL18, LIAS, MAPK8, MMP3, RNASE3, SLPI, YARS2
Column: 40001_2024_1982_MOESM6_ESM.pdf-37-MAPK10

Genes (14): ALDH1A2, ALDH3A1, BAAT, CD38, ERCC1, GMPS, HSPG2, INPPL1, MMP2, PAX4, PTHLH, STS, TIMP1, TSC2
Column: 40001_2024_1982_MOESM6_ESM.pdf-38-FABP1

Genes (14): ALOX15, CSF1, ELN, ESR2, FFAR4, HBA1, HSD17B1, HTT, KNG1, NTS, PRKN, SOAT2, STAT1, WDR72
Column: 40001_2024_1982_MOESM6_ESM.pdf-39-CHKA

Genes (13): ATF4, CTSD, DIO2, GPAM, HP, IFNB1, LRP1, MOGS, PDK1, PPT1, PTGIS, THBD, VCP
Column: 40001_2024_1982_MOESM6_ESM.pdf-40-ERBB2

Genes (14): ACHE, ALDH3B1, AVP, CASP3, DLAT, EGFR, GPHN, GRIA3, GYG1, PDGFRB, PLAT, PLG, SLC30A8, ST3GAL4
Column: 40001_2024_1982_MOESM6_ESM.pdf-41-HRAS

Genes (14): ALDH1A3, ALOX5AP, CPT1B, ESRRA, FLT3, GFAP, HMGA1, HSD3B1, HTR1A, PHGDH, PLCB1, RUNX2, UGT2B17, WWOX
Column: 40001_2024_1982_MOESM6_ESM.pdf-42-PIEZO2

Genes (13): ABCC3, AGTR1, AIFM1, ANXA5, DRD2, F9, FABP5, FOLH1, LOX, NNMT, SCP2, SLC7A5, TG
Column: 40001_2024_1982_MOESM6_ESM.pdf-43-CHAT

Genes (14): ABCB7, ARSH, ASNS, CCL11, CTSA, GAD1, GLO1, HGSNAT, HNRNPA1, MAP2K1, NFKBIA, SST, TPH2, UGT2B4
Column: 40001_2024_1982_MOESM6_ESM.pdf-44-CREB1

Genes (14): ABCC6, ACSM1, AGPAT1, DMD, EGF, EP300, FGF2, MAPK3, MAPT, MET, MGLL, PGAM2, PTPN22, SULT2B1
Column: 40001_2024_1982_MOESM6_ESM.pdf-45-CRH

Genes (13): CREBBP, DCK, EIF2S1, F5, FABP3, HDAC9, KARS1, LPXN, NT5E, SCN4A, SLC5A4, THRA, VDAC1
Column: 40001_2024_1982_MOESM6_ESM.pdf-46-PSEN1

Genes (14): ANPEP, ARNT, CFH, FGFR2, GNRH1, HLA-A, HNMT, IL1RN, KIT, MBOAT7, PRKCA, SMARCA4, SMPD2, TERT
Column: 40001_2024_1982_MOESM6_ESM.pdf-47-EHMT2

Genes (13): ABL1, ENPP2, ERCC5, HNRNPK, MTM1, NFKB1, NPPB, SCARB2, SLC22A2, SLC25A3, SP1, SPTLC1, TNFRSF1B
Column: 40001_2024_1982_MOESM6_ESM.pdf-48-TK1

Genes (14): ACSL1, ADH5, AGA, BLVRB, CD40LG, CEL, FSHR, IGFBP2, NCOA2, PDE5A, PLA2G5, SERPINC1, UROS, VWF
Column: 40001_2024_1982_MOESM6_ESM.pdf-49-ENO3

Genes (14): APEX1, DAO, FABP12, GRIN2A, HSP90AA1, IL6R, PDHB, PSTPIP1, PTH1R, RAD51, SHC1, SLC22A12, STAT6, TP63
Column: 40001_2024_1982_MOESM6_ESM.pdf-50-SAA1

Genes (14): ACOT1, ALOX15B, APOH, CD46, CDKN2A, CTSB, DGKB, F10, FLNA, GATA6, IL3, KMO, PIK3CB, SRC
Column: 40001_2024_1982_MOESM6_ESM.pdf-51-DDIT3

Genes (14): AOC3, APBB1, AQP2, CD44, CXCL10, EPAS1, FDX1, FFAR1, HGF, IL17A, IL4I1, KAT5, RPS6KB1, XRCC1
Column: 40001_2024_1982_MOESM6_ESM.pdf-52-GSK3A

Genes (14): ACOT8, APPL1, BCR, CPT1C, CSNK2B, GPBAR1, HMOX2, ITGB2, NGF, OSBP, RARA, RELA, SLC22A6, SRD5A3
Column: 40001_2024_1982_MOESM6_ESM.pdf-53-ABCC5

Genes (12): DHODH, GART, GAST, GIP, IL6ST, MIF, PLCG1, RET, RPS27A, SELP, SLC3A2, SPHK1
Column: 40001_2024_1982_MOESM6_ESM.pdf-54-SLC16A2

Genes (14): BTK, CALR, CHEK2, COASY, CTSG, CYB5R3, DGAT2, GAD2, HDAC1, HMGCS1, KDR, MYD88, PRKACA, VIM
Column: 40001_2024_1982_MOESM6_ESM.pdf-55-Unnamed_0

Genes (14): ACOT4, ACSL6, ALDH3B2, BAX, CLCN1, HBA2, HBG2, HSPA5, IDE, KRT18, NGFR, SETD2, SPR, VHL
Column: 40001_2024_1982_MOESM6_ESM.pdf-56-ALAS1

Genes (13): AOC1, BACE1, CASK, CDKL5, DLST, FLG, FUT2, GNPAT, GRIN1, HYOU1, PIK3CD, SLCO1B3, TACR1
Column: 40001_2024_1982_MOESM6_ESM.pdf-57-PSPH

Genes (14): ACP1, ACSM2B, ANGPT2, ATOX1, CDK1, HDC, HSD17B2, HSD17B7, HSPA8, HSPB1, KCNQ1, LCN2, SAT1, TXNRD2
Column: 40001_2024_1982_MOESM6_ESM.pdf-58-AIRE

Genes (13): ANGPT1, CROT, DNAH8, ELOVL2, HSPA4, IL7, LPCAT1, NTRK2, RAF1, SFTPD, SLCO1A2, TIMM8A, YAP1
Column: 40001_2024_1982_MOESM6_ESM.pdf-59-ACE2

Genes (14): ACSM2A, CAMK2G, CHGA, CNDP1, CYBA, HSPD1, HTR2C, KCNH2, LTA4H, PRMT1, PTGES, SLC4A4, SLC6A14, TFAP2A
Column: 40001_2024_1982_MOESM6_ESM.pdf-60-CSNK2A1

Genes (14): ADRB1, CDH1, CDKN2B, CYSLTR1, DBI, MLH1, NCOA1, P2RX7, PLCD1, RHOA, SLC6A4, SMN1, TIMP2, TLR2
Column: 40001_2024_1982_MOESM6_ESM.pdf-61-SLC7A11

Genes (14): ACAA1, ACSBG1, ARAF, BLVRA, CDKN1A, COL2A1, DGKQ, LDHB, LTF, NME1, RPA1, SNAP25, SOCS3, WT1
Column: 40001_2024_1982_MOESM6_ESM.pdf-62-SPTLC2

Genes (13): ACSL3, ADPRH, AGER, CBL, CCN2, CXCR4, FASLG, IFNA1, PAX5, RUNX1, SRR, TGFA, THBS1
Column: 40001_2024_1982_MOESM6_ESM.pdf-63-DYRK1A

Genes (14): BSG, CDK2, CLU, EDNRA, FN1, GAL, LTA, MUC1, NCOA3, PDGFB, PLCG2, SLC27A2, SMAD4, TGFBR1
Column: 40001_2024_1982_MOESM6_ESM.pdf-64-ENG

Genes (13): HDAC2, NEU3, NKX2-1, PARK7, PRDX5, PRKCD, PRNP, RRM1, SEMA4D, SLC26A4, TBK1, TGFBR2, WRN
Column: 40001_2024_1982_MOESM6_ESM.pdf-65-RRM2

Genes (14): ABCD2, ACOT12, FAR1, HPX, IKBKB, ITGAM, NRAS, NTRK1, PIKFYVE, PLAU, PRKG1, PTK2B, SLC1A3, VIP
Column: 40001_2024_1982_MOESM6_ESM.pdf-66-CD19

Genes (14): CDK4, GPC3, HDAC3, IDO2, OARD1, P4HB, PRSS1, PSEN2, PTGES2, PTPMT1, SLC1A1, SPTLC3, XK, XPC
Column: 40001_2024_1982_MOESM6_ESM.pdf-67-SYNJ1

Genes (14): ACAA2, ASPNAT, CD40, CD8A, DCN, ELOVL1, ENO2, FGF19, GSTA2, M6PR, SLCO2B1, SMAD3, TRPV4, XIAP
Column: 40001_2024_1982_MOESM6_ESM.pdf-68-OGT

Genes (14): ACTA1, DLG4, FHIT, IL1R1, ITGB3, LRP6, NPM1, OPRM1, OXT, PDHA2, PPA1, PRTN3, SGK1, SLC22A11
Column: 40001_2024_1982_MOESM6_ESM.pdf-69-MDM2

Genes (13): CEBPB, CHUK, EIF2AK4, NCOR2, NOTCH1, PLD1, RB1, RIPK1, SERPINA7, TSC1, UGT2B10, WDR45, XBP1
Column: 40001_2024_1982_MOESM6_ESM.pdf-70-INPP5D

Genes (14): APOM, CKB, CYP51A1, ENTPD1, GRP, HMMR, KCNMA1, KLK3, MAP3K5, MOGAT2, PRKCB, RAPSN, SLC36A1, THRB
Column: 40001_2024_1982_MOESM6_ESM.pdf-71-CERS1

Genes (13): AKT3, CSF3, CTLA4, E2F1, GPX3, H4C16, IFNA2, MYO5B, PDE3B, RAC1, SLC12A5, SLC1A4, STUB1
Column: 40001_2024_1982_MOESM6_ESM.pdf-72-CDK5

Genes (14): ADM, CA9, CD55, ESRRB, GATA3, GRB2, HTR2A, IKBKG, IL7R, LAMP1, LPO, MSH6, SERPINF1, TUBB1
Column: 40001_2024_1982_MOESM6_ESM.pdf-73-IL15

Genes (14): ACSM5, ADCYAP1, CCKAR, FGA, GARS1, HNRNPC, IGFBP5, IRAK1, KEAP1, KHDRBS1, NME2, PDE4A, PTK2, SLC16A10
Column: 40001_2024_1982_MOESM6_ESM.pdf-74-NPR3

Genes (14): ACSL5, AGMO, CERS6, CGB5, GUK1, ITGB1, LRP8, MGST1, PNMT, RARB, SEC14L2, SORT1, SRY, SYK
Column: 40001_2024_1982_MOESM6_ESM.pdf-75-PRKACG

Genes (13): ADAR, BTBD10, CNR2, CTSK, CYP3A43, DGKA, DRD4, NR4A2, PCSK2, SMN2, STAT5B, SULT1B1, TRAF6
Column: 40001_2024_1982_MOESM6_ESM.pdf-76-PLA2G2E

Genes (13): CASP1, CAV2, CERS2, GLRX, GPAT2, GPAT3, HNRNPD, PAM, PSAT1, SELL, SIK2, SULT4A1, TWIST1
Column: 40001_2024_1982_MOESM6_ESM.pdf-77-KCNJ2

Genes (14): AGTR2, AZIN2, BMP4, GSTA4, HSD17B12, LIPF, MBL2, PLCB4, PTGES3, RPL11, SCD5, TLR3, TRPV1, WARS1
Column: 40001_2024_1982_MOESM6_ESM.pdf-78-TGM2

Genes (13): ACOT2, ACP3, ACSM4, BIRC5, BMPR2, C4A, CALM1, EIF4EBP1, ETV6, IL1RAPL2, PCBP2, PIK3R2, SLC6A2
Column: 40001_2024_1982_MOESM6_ESM.pdf-79-IL2RA

Genes (13): ANXA1, ATP2A3, CA1, CD79B, CYP20A1, HSD17B8, NOX4, NR4A3, PGAM1, PLEK, SOCS1, TRH, UGT2B11
Column: 40001_2024_1982_MOESM6_ESM.pdf-80-THPO

Genes (14): ACSM6, AKR1B15, ELOVL6, F8, GRIK2, LGALS1, LYN, SCT, SH2B1, SPARC, STAT5A, TBXA2R, TGFB2, UGT2B28
Column: 40001_2024_1982_MOESM6_ESM.pdf-81-PRDX6

Genes (14): AGRN, CA8, CD34, CGA, DLK1, EEF2, HAO1, HAS2, HNRNPU, HSPA1A, LGALS3, PSMC6, TOP1, UBC
Column: 40001_2024_1982_MOESM6_ESM.pdf-82-SLC27A5

Genes (14): CD28, ELOVL4, ERBB4, GP1BA, GRIK1, HMGB1, INPP5J, MYH9, NFKB2, OLR1, PDZK1, SLC22A1, THEM5, TNFSF10
Column: 40001_2024_1982_MOESM6_ESM.pdf-83-TOP2A

Genes (14): ATF3, CDKN1B, CEACAM5, COL1A2, DRD1, FGB, HARS1, HDAC4, IL11, MMP14, PKD1, PSMB8, PTPN2, SLC8A1
Column: 40001_2024_1982_MOESM6_ESM.pdf-84-SLC51A

Genes (14): AWAT2, BCL2L1, CERS5, CYBB, DLG1, HSP90B1, IGF2BP3, IRF1, OXTR, PABPC1, PBX1, PRLR, RAC2, TUBB
Column: 40001_2024_1982_MOESM6_ESM.pdf-85-YARS1

Genes (14): CDH13, EEF1A1, ELOVL5, ESD, GPER1, GRIP1, GRM7, MAP2K2, PIM1, PLD2, PTPRC, RHD, TP73, UCHL1
Column: 40001_2024_1982_MOESM6_ESM.pdf-86-SLC38A3

Genes (14): ACTN4, ADAM10, BRS3, CASP9, CD59, HTR3A, KRT8, LIF, OGA, PDE3A, PDGFRA, PDIA3, SLC18A2, SOS1
Column: 40001_2024_1982_MOESM6_ESM.pdf-87-HBEGF

Genes (13): AGPAT3, DUSP1, F2RL1, FLT1, GATA1, LRRK2, MBP, MT3, NMT1, NR4A1, PRLH, SGCB, SMAD2
Column: 40001_2024_1982_MOESM6_ESM.pdf-88-MKKS

Genes (14): ALK, ATXN3, BUD23, CHRM3, DRD3, EIF4E, IL16, JAK1, KRT14, LALBA, NF1, PROS1, SAT2, TRIM63
Column: 40001_2024_1982_MOESM6_ESM.pdf-89-CRHR2

Genes (14): ACTN1, ANG, CSF1R, CYSLTR2, KHDRBS3, MAG, PTGER3, RPA2, SERPING1, SLC1A2, SLC22A8, SMAD6, TTF2, UBE3A
Column: 40001_2024_1982_MOESM6_ESM.pdf-90-TAC1

Genes (14): ANXA2, CDC42, CDH2, CDK6, CSNK2A2, CYGB, DDR1, GRK2, KITLG, KMT2A, PDGFRL, POMGNT2, S100A9, WNT5A
Column: 40001_2024_1982_MOESM6_ESM.pdf-91-JAK3

Genes (13): CA10, CALB1, CPQ, DDX5, ELOVL7, ITPR1, PDCD1, PTCH1, REL, SCG5, SLC15A1, STC2, TPR
Column: 40001_2024_1982_MOESM6_ESM.pdf-92-GSN

Genes (13): ACOT7, ADCY5, BAD, CCR5, CDC25A, DUSP19, GZMB, HPR, HYAL2, MAPK7, PAK1, RAN, ZDHHC5
Column: 40001_2024_1982_MOESM6_ESM.pdf-93-MSR1

Genes (14): AANAT, CCN1, CERS3, DSPP, EDNRB, GNAQ, IL2RG, LCLAT1, LPCAT3, NEFH, NOX1, POU1F1, RPS6, UTS2
Column: 40001_2024_1982_MOESM6_ESM.pdf-94-HRH1

Genes (14): CCNA2, CERS4, CR1, EIF2AK1, EIF4B, F2R, IYD, LPCAT2, MAP3K7, MGAT5, MKI67, MSBP1, NSF, RAB5A
Column: 40001_2024_1982_MOESM6_ESM.pdf-95-CCND2

Paper: PMC11285334 (part 1 of 2)
